Paper: PMC464891
Source: Rummagene, which extracts columns of genes from supplementary tables. Genes are given as human symbols even where the study used another organism, and not in the table's order.

Column: ar1195.nxml--Target_gene_encoding
Caption: a six-well plate coated with type I collagen at a density of 5 × **1**  Oligonucleotide primers used in the reverse transcription-polymerase chain reactionType I collagenType II collagenmPGES-1mPGES-2cPGESCOX-1COX-2GAPDH
Genes (5): GAPDH, PTGES, PTGES2, PTGES3, PTGS2
